Source: Rummagene, which extracts columns of genes from supplementary tables. Genes are given as human symbols even where the study used another organism, and not in the table's order.

Genes (5): UGT1A3, UGT1A7, UGT1A8, UGT1A9, UGT2B7
Column: v1.xml-Table_1-Protein_source

Paper: PMC6300989
